Source: Rummagene, which extracts columns of genes from supplementary tables. Genes are given as human symbols even where the study used another organism, and not in the table's order.

Genes (5): CCL2, HMOX1, IL6, SERPINE1, TF
Column: fphys-08-00155.nxml--Gene_product
Caption: Tel-Test Inc, Bio-Connect BV, Huissen, the Netherlands, as described previously (Wagenaar et al., 2004, 20**1**)  Sequences of oligonucleotides for forward and reverse primers for real-time RT-PCRIL-6CINC1MCP-1PAI-1TFHMOX1β-actin

Paper: PMC5360762
